Paper: PMC9322850
Gene lists read by software from the paper's tables and supplementary files (Rummagene). Names were converted to human gene symbols, whatever the organism studied; row order is not kept.

Column: metabolites-12-00596.nxml--Unnamed_4
Caption: cohort (25 in the negative ionization mode and 49 in the positive ionization mode) (**Table 3**)  Genetic control of lipidomic signals mapped to the genome and proposed lipid assignments. Lipidome data, acquired with a Q Exactive Hybrid Quadrupole-Orbitrap mass spectrometer fitted with a Waters Acquity CSH C18 column, were tested for genetic association with genotyped SNPs in the study group (n = 273). Features were characterized by their retention time (RT) and their mass-to-charge ratio (m/z). Details of SNPs and statistical significance of lipidome features under monogenic control are reported. Full list of genetically mapped LC–MS lipidomic features and details and distinct SNP markers associated with lipid features under polygenic control are given in Supplementary Table 2. Candidate lipids proposed for lipidome features were identified through the LIPID MAPS Structure Database (https://www.lipidmaps.org, accessed on 4 June 2022). CAR, Acyl carnitine; DG, Diacylglycerol; FA, Fatty acyl; FOH, Fatty alcohol; LPA, Lipophosphatydicacid; LPC, Lysophosphatidylcholine; MG, Monoradylglycerol; NAE, N-acyl ethanolamine; PA, Phosphatidic acid; PC, Phosphatidylcholine; PE, Phosphatidylethanolamine; PS, Phosphatidylserine; ST, Sterol lipid; TG, Triacylgycerol; WE, Wax esterClosest GenePSD3DSTGRIK2RCAN2DPP10CEMIPIQSEC1MSX2SEL1L2NECAB2RAB8BMVDSYT9ELAVL2
Genes (14): MVD DST IQSEC1 MSX2 CEMIP ELAVL2 SYT9 RCAN2 DPP10 PSD3 GRIK2 NECAB2 SEL1L2 RAB8B
